Gene lists read by software from the paper's tables and supplementary files (Rummagene). Names were converted to human gene symbols, whatever the organism studied; row order is not kept.

Genes (11): CD96, KLRD1, FCGR3B, CD200R1, CD38, TIGIT, NCAM1, KLRK1, HAVCR2, PTPRC, CD69
Column: Table1.docx-0-Marker

Paper: PMC13535524
